Source: Rummagene, which extracts columns of genes from supplementary tables. Genes are given as human symbols even where the study used another organism, and not in the table's order.

Genes (117): THAP11, SPRTN, POLD2, ELOA, AHR, LUC7L3, ING1, H1-2, DAXX, TEAD4, GTF2F1, MED31, DMRTA2, TLE4, CCDC59, ACVR2B, PITX1, LMO4, CNOT9, GMEB1, KEAP1, DR1, BAZ2A, JMJD6, HINFP, MECP2, NFAT5, SURF6, SP1, ORC1, POLR3A, MED9, MED22, CCNT1, MED18, CREBZF, PEG3, TRIB3, POLR3F, TERF1, H2AZ1, TMPO, FEN1, ZNF26, CDT1, CCDC71, PAF1, ZNF174, PRNP, NDN, NR2F2, POLR2B, ZNF668, NFE2L2, FUS, ZCCHC12, ZNF205, SIRT7, PAXBP1, RBM15B, ZKSCAN8, ZNF410, HSF1, PGR, RFX2, MYB, CCNC, H1-0, KMT5A, MBD1, POLR1C, CHD8, POLR1D, SON, TOP2A, MED8, YY1, GTF2H1, POLR1E, KDM5B, TAF1D, CTCF, MTF1, ELL3, MED12, NR5A2, LMO2, MCM3, EID3, TERF2IP, YEATS2, IRF3, AKAP8, DHX9, AGFG1, ATF1, FOXO4, GTF2E1, CDK2, ZNF567, DNAJC2, TSC22D1, ADRB2, CHD1, MAX, AKAP8L, ZNF350, THAP4, ZKSCAN5, RAD54B, HAT1, MRPL28, SNAPC5, EED, SIRT1, PRMT5, ZNF394
Column: 12864_2014_6872_MOESM9_ESM.xls-139-Gene_Symbol
Caption: these genes had only low expression levels in PBNT embryos (Figure 4A; Additional file **9**)  Additional file 9: Table S6: The expression of transcription regulation related genes. One hundred thirty-nine transcripts related to transcription regulation were up-regulated in BBNT embryos; whereas, these genes were down-regulated in PBNT embryos. (XLS 218 KB)

Genes (958): ATG4D, NUDC, PHC1, SLC11A2, SF3A1, AP3M1, MAP3K11, NAIF1, ZNF608, EXOC3L2, KLF4, ZNF567, SUGP2, NFYA, ELAVL3, SLC1A1, DOCK5, CLNS1A, ZBTB35, MCM3, PRPF39, RPRD2, GCNA, IFT20, HSD17B6, CXADR, SELENOS, PPP1R10, IMP4, AGPAT5, PPAN-P2RY11, SLX4, PTGFR, USP3, ATG4B, APOL3, ACVR2A, AVL9, XAB2, MED18, SERF1B, POLR1A, CCDC92, ZC3H10, SCAF4, URGCP, PDCD10, PC, INTS6, TMED5, TRA2A, METAP2, PUM3, SART1, LARP4, NOB1, NIF3L1, SAR1A, FEM1C, EBNA1BP2, SYT11, UBOX5, NOL7, TOR1AIP2, ZNF26, GNL1, PLPBP, MGA, PMEL, LMO2, TERF2IP, ARHGEF7, RRP12, NUP42, FAM177A1, SPAG4, UBE2G2, CCDC71, CDK20, P2RY1, BEX2, KCNIP2, TRPV1, TGM2, NAA50, RPUSD3, TMOD4, PNRC1, ALX1, SLC30A2, CDV3, SMPD3, DTD1, SERPINC1, ZCCHC12, GRWD1, PKP2, HS3ST5, PHF12, ZNF408, PCTP, ABHD3, MRPL48, F11R, RBM4, ALYREF, GTF3C5, POLR3H, ELL3, IER5, RPP30, SHISA3, DPH2, BASP1, EIF6, SPRY2, EIF4G1, ELMOD2, CYP11A1, GTF2H1, HEATR3, PIP5K1A, PSME3IP1, DKK1, CCDC28A, MBIP, SLC16A1, HGS, PPT2, PDZD8, VBP1, MKRN3, TTC33, ING1, NFAT5, GNAS, TRA2B, DMRTA2, KITLG, CHD8, MAP1LC3C, HAUS2, SLC39A9, IMP3, GSTO1, XCL2, DBF4, UTP4, PCDH10, NCEH1, SNRPB, TIMM22, RRAD, IL2RG, ORC1, SDAD1, MPIG6B, RBBP8, RANGAP1, SENP2, U2SURP, E2F1, UNK, ASCL1, CHRNA5, SLC5A6, STT3B, NR5A2, UBTD1, TRMT10B, TNPO3, CABYR, YY1, PTGIS, SURF6, RBM19, TRPM6, SFSWAP, THPO, MAP1LC3B, FBXO31, ADAMTS5, SMARCD2, RPRD1B, RASGEF1B, PRPF31, BUD31, PPM1K, OAT, RSRC2, RCSD1, GRP, ERI1, TOP2A, IRF3, PHF23, CDADC1, ZNF394, SLC16A6, DR1, ATF7IP, FOLR1, BRD8, DRC10, IL33, BAG2, AMD1, SOAT1, FZD8, USPL1, ITPKA, GPRC5C, AKAP8L, GMEB1, CDIPT, RASGRP1, RNF11, NOL6, NRBF2, BOP1, CCNL2, PPRC1, BCO2, C1orf52, ADAR, PPIE, TGS1, SLAIN2, CDC25C, EID3, NCLN, PPM1G, ATOSB, SIRT1, SORD, KCNMB4, YRDC, NOLC1, SDS, CCDC86, SLC31A1, MFAP1, YTHDF2, FZD9, DDX39A, LYAR, MIS12, ZNF205, SPOPL, ETF1, RPRD1A, BTBD1, PABPN1, SETD2, ESS2, IER2, RSL24D1, NBEAL1, EFNA5, UBE2C, ARG2, AAMP, YWHAG, TAF11, RAB5C, AP2B1, CKAP2L, NOL11, ALKBH1, GSPT1, PMM1, HEATR1, SLC12A2, PIK3CA, RANBP3, WDR55, SF3A2, CCNC, RSBN1, ZNRF1, WDR74, USP10, STX5, RFX2, SLC1A5, YPEL2, SUPT4H1, PEG3, ZC3H15, MTF1, KDM5B, TSEN2, TERF1, DUSP1, RBM15B, ZNF350, GGPS1, FBXL20, DAXX, ARPC5L, CDK13, EED, LUC7L, MAP3K12, TKT, USP7, TARDBP, PRMT5, PAPOLG, MAPK14, NAMPT, NOP56, HNRNPAB, TACSTD2, EPC2, ZBTB9, PLVAP, NHLRC3, KCTD20, ADIPOR2, MFSD2A, SELENOK, ABT1, BRIX1, PI3, GPR137, TMEM179B, RPL7L1, TOMM40, AKAP8, MTUS1, PRUNE1, ARHGEF6, PRPF4, TSC22D1, PUS7L, GK, ZAP70, FGFR1OP2, SERPINB2, ATG2A, NDUFB2, CEP95, CPNE9, SIX3, GPN3, SON, PLK4, ELF4, PDE12, SLC2A5, GPD1L, BAMBI, KRI1, NKRF, ARL6, CREBZF, SFPQ, CTU1, UBASH3B, ZC3H14, EIF1AD, MKRN1, GPATCH3, RP9, TNFAIP1, SLC17A6, PRRG2, BZW1, H2BC15, CHD1, TRIB3, ZMAT5, TTC14, WDR43, FXR1, AQP11, MRPS7, EMG1, RAB4A, RRP7A, USP38, BMPR2, CENPM, RBM34, ILF3, ZNF410, ZNF668, CCDC136, METTL2B, FOXG1, SF3B6, TSEN54, CDC7, MICU1, ACSS1, MARK4, SLC25A25, POLR3F, SLC39A6, SLC25A28, PLOD2, PDCD11, CHGB, BZW2, UPF2, MFAP3, SOCS2, ARFGAP3, PLA2G15, H1-0, POP1, AKAP1, ZNF574, FRMD4A, RPF1, TRIM41, ZKSCAN8, ELAC2, IMPDH1, LYZ, PDXP, ATMIN, RTN2, TNRC6C, NHP2, CELA1, UBAP2L, TSN, GHR, PSMD10, KLHL11, DDX18, CCDC97, WDR45, FBRS, PDE4DIP, TNRC6A, SLC13A4, YIF1B, JAM2, DRG2, MTMR14, AQP3, TMPO, TESK2, SLC61A1, ZRANB2, PYCR2, ASB6, ALKBH4, PTBP1, PTGER4, ZKSCAN5, DNAJC12, TMEM177, LIX1, TOMM40L, ZNF335, MED26, SREK1, EIF2B5, PA2G4, VCPIP1, DEDD, SERP1, ZMYM6, GTF2H2, DSC2, SLC2A8, SPIN2A, MAK16, NOSIP, ZRANB1, NUP50, ARMC7, PPP1CC, TOB2, NOL12, RFFL, MRPL28, TCERG1, PITX1, PRDM10, ASPH, ACBD3, BRPF1, RCL1, NEFM, SAP30BP, FABP3, ANKRD33B, AKT2, STXBP6, HAX1, SMTNL2, TYW3, PTPRS, KNOP1, DESI2, GTF2IRD1, FOXK2, SGK1, ZNF12, KLF10, SOX15, MGARP, ZNF106, MYB, ZNF622, SOCS4, WDR77, ANKRD10, DNAJC2, DDX56, LNX2, SMG5, MYBBP1A, GTF2F1, TSR1, LRRC14, EPB41L1, FEN1, CREBL2, PLA2G12A, DIDO1, JMJD6, GNMT, IGK, PIH1D1, TBC1D8, DDX17, MTMR9, ESRP2, UTP3, ETNPPL, CDKN2C, WDR70, APOA1, DUS3L, MED22, PATL1, MRPL16, CNOT9, RAB10, MEX3C, NUP98, EIF3J, ATP5PB, SCGN, TIAL1, DCAF10, TMEM64, POLR1G, ZNF576, KLHL28, RPS6KB2, UCK2, MED8, TLE1, PRNP, PHF5A, EFNA2, CACNB1, RAB5B, SCAF11, ZNF174, KIRREL2, TFRC, BYSL, HCCS, DHX9, SRSF2, HYLS1, MYH7, CUL2, TENT2, NGDN, ZNHIT3, DNAJB1, ELOA, ZBTB24, TAF1D, PRPS1, MAX, KLHDC3, SNRNP25, MUL1, FUBP1, UBE2O, SNAP25, WDR36, PGR, ATF1, PUM1, MECP2, TMEM139, ZNF384, QRICH1, SCAMP3, SPSB3, KBTBD4, CLPX, CHD2, POLR3A, CCNDBP1, CSNK1A1, DIS3L, PWWP2A, HECTD3, CES3, LAPTM4B, UBN2, FOXO4, PNMA2, CCDC59, CLDN6, POLR3E, PFKFB1, SERPINB5, LIN37, UBL5, THAP11, ZCCHC17, HINFP, CNR2, ACVR2B, NICN1, YEATS2, TOPORS, SF1, HSPA2, ATF3, ZC3HC1, GPANK1, SRSF1, ZNF318, ZNF207, RBM10, PAGE4, SGTA, NRROS, CDKN2AIP, TLE4, RPS6KA3, RNASE1, NXF1, CPSF6, ZFR, CSF1R, ZBTB10, SLC44A4, MBNL3, PELI1, AGPS, CDT1, HSF1, AP1G1, LXN, ALG11, PELO, SUPT6H, STAC3, FANCM, PCNP, RAD54B, FEM1B, TIMM23, TMEM11, WDR46, DHRS11, EPHX3, SRP68, SLC30A6, MPHOSPH8, PANK3, STK17A, AMT, NUFIP2, CCNT1, OLR1, MMACHC, CKB, NOP10, DNAAF2, SP1, PITX2, BDH1, MOCS3, FAM50A, GDAP2, RHPN2, PAXBP1, WDR89, ULK1, KTI12, CTCF, DPYSL2, KCNT1, ZNF142, MYH11, EIF4E2, FSD2, IGFLR1, POLR1E, SNAPC2, LUC7L3, NFE2L2, VIPR1, CD2AP, H1-2, RXYLT1, CD48, USP37, CCNE1, PYROXD1, DRG1, EIF4B, RNF4, IGFBP5, EXOSC1, KMT5A, JMJD4, SLC25A38, WRAP53, GNL3, ANKRD50, NOCT, DPH3, KCTD1, GTPBP3, SLC25A12, NCAM1, CDH8, FTSJ3, RAB40C, SNAPC5, ARL4D, AMMECR1L, SLC25A33, TRIM68, DLD, OSER1, TMEM37, TUT7, SLC39A2, SPTY2D1, MLLT10, PRND, NPAT, EXOSC2, LRRC47, DHFR, ZMAT2, NEURL4, DIMT1, DNAJB9, ADAMTS6, SLC7A6OS, BRWD3, LMO4, XPO4, BCL2L12, LSM10, ZMYM1, SEPHS1, NDN, MAT2A, TAF1C, CYP26A1, ABAT, MBD1, JCAD, HAT1, TIMM10, ANKRD1, SIRT7, NGRN, MRTO4, POLR1C, ZNRD2, DDX52, LYSMD1, AMIGO2, ATP2A2, NUB1, IGF2BP1, NUDT4, MED9, AGFG1, WDR33, SCNM1, TCOF1, TNPO2, SRSF11, B4GALT4, POLD2, SCO1, UBAP1, SLC29A2, BMS1, SLC25A40, RARRES2, SMG1, MTRF1L, MGP, TACR3, GLYAT, NDP, DDX21, SPAG5, UBE2J2, CDK2, GAK, RLIM, GTF2E2, ZPR1, SLC2A3, ALG2, GUCY2C, PPP4R3A, ASXL1, AGO3, ASB7, GART, MAPT, CWC15, ADRB2, PPP1R15B, SERF2, GRPEL2, FBXO33, PHLDA2, ANKZF1, RNF113A, SERPINI1, FUS, PIAS2, OVOL2, SPARCL1, BORCS5, ARID3B, DDX47, APPBP2, NFKBID, CKMT2, UBE2W, MRS2, KPNA4, HNRNPDL, NOP2, PIP4P1, KIF22, ARPP19, PES1, CCDC138, CNOT6, CUL4B, ZNF79, CRABP1, TEAD4, DIABLO, THAP4, RBBP6, RIF1, INPP5K, ZNF304, TFIP11, SPCS3, SF3B5, CTNNBL1, N4BP2L2, MS4A8, DNAJC14, ERBB3, RIOK2, SUGP1, RBM47, POLR2D, ERBIN, MPZL2, LATS1, NCBP2, SMG7, ATAD1, MTHFD1L, E4F1, CD86, NMB, STAM2, DHX16, PUS7, MRPS18B, ZNF276, MED31, POSTN, UBE2K, AHR, SYNCRIP, NFKBIL1, UMPS, KIFBP, PAF1, AKT1S1, DMTN, C1orf35, GTF2E1, OGFOD1, RBM14, MEPCE, VMA22, STX19, BAZ2A, SRRM1, TSPAN33, POLR1D, ATP6V0D2, NR2F2, C1GALT1, FAR1, MED12, SCG2, COL11A2, GJA5, KLHL26, MAP3K8, AFG2B, PIP4K2C, DNASE1, EDC3, INTS3, BRMS1L, ASCC2, NOP16, CSPG5, MPST, DDHD2, TMEM33, IPMK, SV2B, SMAGP, FBXL12, H2AZ1, DSN1, COL9A2, TRIM35, DHX37, FBL, POLR2B, FBXO5, KEAP1, DUOXA2, HSD3B1, SPRTN, ISG20L2, DENND10, TRIM11, GABRA1
Column: 12864_2014_6872_MOESM6_ESM.xls-1527-Gene_Symbol
Caption: oocytes and in the PCs and BCs from the transcriptome, there were, 1527 and **6**  Additional file 6: Table S4: The expression of reprogramming related genes in the BBNT(1527) and PBNT(643) embryos. (XLS 2 MB)

Genes (413): DUSP10, SFPQ, MAPK1, SLC5A6, GALM, RHPN2, DTYMK, CTSL, RAB14, PIGC, SCPEP1, IPMK, CCT6A, ADAMTS5, MAPKAPK2, UTP11, WARS1, CYFIP2, RBP1, PPIL1, QPCTL, CRABP1, FASN, RBM47, SFRP2, CCNE2, PSEN1, MEPCE, ESRP2, EIF2B3, DEDD, DNAJB1, GNL3, IL6, SDS, RPS24, TMEM161B, COL12A1, KLF4, UMPS, KCTD9, PHLDA2, ETNPPL, ARID3B, POSTN, PIAS2, PLAT, H2BC15, GART, ALX1, CELF4, DUSP1, NFYA, RARRES2, TP53RK, RNF4, SORBS1, IL18, ITGAV, EIF3J, LAPTM4B, CPSF3, TRMT10C, ZSCAN31, RAB5B, MED26, SLITRK2, CBX8, MKRN1, CHST11, F11R, TAF3, FAM32A, RCL1, ATP6V0A4, NOL11, KLF10, ENTPD6, NARS1, BMS1, GOT1, HRH1, PNMA2, AGPAT5, F5, AARS1, CUEDC1, GRAMD2B, PRNP, SIX3, ASAP2, ENPEP, TAF11, PWWP2A, RAD18, ATP6V0D2, BTBD3, AMIGO2, VMA12, TFDP2, MRPL41, ARFGAP3, ZDHHC17, STIP1, YWHAG, PPIL3, SLC39A4, PTBP1, ATF3, WRAP53, TOR1AIP2, GCSH, GLA, RUVBL1, ANKRD1, AQP11, DLG5, KCTD18, PLAC8, MTHFD1L, GNMT, GRWD1, LIX1, SPECC1L, MRS2, TSPAN2, BAMBI, NUFIP2, ACP1, MLH1, LAMA1, AP2B1, WSB2, PGAP1, RPL22L1, METTL2B, CHMP1A, TIMM23, MIS12, TRMT10B, HSD17B10, PLPBP, VEGFA, IFITM3, APOA1, PHF5A, ASCL1, MAP2K4, HSD3B1, SERPINE1, DIMT1, ODF2L, ZNF189, BUD31, SOCS4, GPRC5C, TOMM70, NEFL, FASTKD4, TM2D3, PARM1, EPS15L1, CSDE1, GCNA, PI3, MEX3C, DBN1, ADAR, CORO2A, PDP1, DDX39A, SLC39A8, GHITM, NHP2, CACYBP, SPTBN1, CIAO1, MESD, GAK, DYRK3, PYCR2, ZNF408, SORD, ST6GAL1, BRIX1, FOLR1, DSG2, SDHD, FOXK2, ANXA5, CUL4B, IRAK4, ZNF106, QDPR, ID2, ZCCHC17, CSPG5, TALDO1, OSER1, EIF3B, MRPL51, RPS19BP1, PSRC1, PUM3, GSDMC, CHCHD10, SLC31A1, SLC25A46, DDX24, LRRN2, AFF1, MS4A8, DNMT3A, BAIAP2, KIF22, RASGEF1B, CAST, MAP3K8, PRKRIP1, TBL1X, SEPHS1, RPL7L1, SLC2A5, HPS4, LRPAP1, CKB, NES, OLR1, GSTA1, NAALAD2, SERPINA5, DTNBP1, IGF2BP1, FGFR4, ZFP69, CD48, PAPOLG, CSTB, SGTA, UCK2, MGARP, TAF1D, MRPS9, HS3ST5, PLLP, NIF3L1, KRT18, CDK20, PARP12, SRD5A1, MRM2, TMEM127, E2F1, SUSD2, NCEH1, TPBG, MMP23B, DHX9, RPS6KB2, KCMF1, POLR1G, GPD1L, POLR3C, TTC14, TIMM9, PAICS, PSME3IP1, MRPL40, PSAT1, RFFL, POLR1E, ACTN1, PNRC1, THBS2, ISG20L2, NCBP2, AHCY, SOAT1, CHGB, ATAD3A, HEBP1, PPAN-P2RY11, RBM14, GFPT1, TSN, SCAF11, FAM3C, STRA6, NEFM, KRT8, KLC1, AMT, MAP1LC3C, CLDN7, CREBL2, ARMC7, DAPP1, WDR77, PLOD2, TSEN2, PRPF4, DAP3, CCNT2, NCAM1, EPN1, ATP2A2, WIPF2, SOX15, ABT1, SUPT4H1, TMEM167A, ABAT, UBE2W, SLC39A2, SFN, MRPL53, HSP90AA1, CDC25C, NT5E, AP1M2, ACOT4, AGPS, NHERF1, BCO2, LSM4, ARL6, TTYH2, XCL2, SPCS3, PCDH10, RFC5, SNAPC1, PITX2, FEM1C, ZNF574, BYSL, PTGR2, IFT20, RBM34, DBF4, GRP, LMO2, C1orf52, HSPA2, SPSB4, SCG2, PKP2, MPZL2, CD58, CWC15, NAMPT, PTCD3, PSMD10, CD46, TBCE, PDXK, ATF7IP, SRP68, VPS52, SPTY2D1, MFSD1, UROC1, ALG2, MFSD2A, FBXO5, WDR70, BEX2, RBM4, BASP1, CD38, PMM1, CDK8, FOXG1, ECHS1, DERL2, LUM, ARHGAP27, SPART, SYF2, POLR1F, GTF2E2, NOP56, RIOK3, ZNF830, TRIM32, ERBB3, ZBTB10, PLA2G12A, NUB1, HDHD3, USP10, EXOSC1, SPAG4, ALYREF, CLDN6, AMD1, UQCR10, OVOL2, DDX47, YBX3, FKRP, PCLAF, EDC3, BRD8, WDR43, LPL, SLC17A6, NET1, SERPINB6, MPIG6B, IMP4, CXCL2, GTF2H2
Column: 12864_2014_6872_MOESM6_ESM.xls-643-Gene_Symbol

Paper: PMC4378013
